Paper: PMC8851262
Source: Rummagene, which extracts columns of genes from supplementary tables. Genes are given as human symbols even where the study used another organism, and not in the table's order.

Column: main.nxml--Target_gene
Caption: The oligonucleotide primer sequences used for quantitative real-time PCR (qRT-PCR) are listed in **Table 2**  Oligonucleotide primer sequences for real-time quantitative polymerase chain reaction (PCR)GAPDHIL1βIL6IL8IL17FTNFSF15IL2IFNγIL4IL10IL13OccludinZO1JAM2MUC2
Genes (11): CXCL8, IL17F, IL4, GAPDH, IL13, MUC2, JAM2, IL2, TNFSF15, IL6, IL10
